Paper: PMC6686443
Gene lists read by software from the paper's tables and supplementary files (Rummagene). Names were converted to human gene symbols, whatever the organism studied; row order is not kept.

Column: 13046_2019_1350_MOESM2_ESM.docx-0-Interfering_oligos
Caption: USA and harvested 48 h after transfection for further analysis. siRNA used were: HDAC1, HDAC**2**  List of Interfering oligos, Primers and Antobodies. (DOCX 28 kb)
Genes (6): HDAC1, HDAC2, RUNX2, HDAC3, HDAC6, HDAC8
